Gene lists read by software from the paper's tables and supplementary files (Rummagene). Names were converted to human gene symbols, whatever the organism studied; row order is not kept.

Genes (27): DEFA4, ADA, ANPEP, GBP4, ALAS2, FCER1A, CXCL9, ARG1, CXCL10, DNER, DEFA3, BPI, GBP2, CEACAM8, GNG11, DEFA1B, CEACAM6, CAMP, CTSG, FPR1, GBP5, GBP1, CD14, CX3CR1, DEFA1, AQP9, ELANE
Column: DataSheet1.docx-5-Gene_Name

Genes (24): HLA-DPA1, MAP1LC3A, MT1A, GZMH, MS4A7, HOPX, MT1F, TMT1B, H1-2, KLRB1, HLA-DQA1, MPO, GNLY, IDO1, GZMB, MS4A3, LRRN3, MT1E, H4C8, LCN2, HTRA1, H1-0, KLRD1, GZMA
Column: DataSheet1.docx-5-Gene_Name_1

Genes (29): TGFBR3, PID1, RNASE2, STAT1, S100A9, OLR1, ORM1, TCL1A, PGLYRP1, PADI4, MT1X, VCAN, MT1H, PI3, S100P, S100A12, SERPINA1, OLFM4, S100A4, RPL14, PRF1, SLPI, RNASE3, SOD2, MT1G, RETN, SIGLEC10, S100A8, SEPTIN5
Column: DataSheet1.docx-5-Gene_Name_2

Genes (115): CYBRD1, AP1S2, DNASE2, CTSW, FOLR3, BPI, CD9, CDKN1A, CYP27A1, FPR1, CD36, DCUN1D3, AVPI1, DBNDD2, BIRC3, CFB, FASLG, CD163, DUSP5, CD209, CCL3L3, AQP9, GAS7, DEFA1, CALHM6, GAPT, ACOT7, ETV5, BHLHE40, APOC1, CTSK, CEACAM8, AIM2, ATF3, CCND2, DLL1, CSF2, DEFA3, ALAS2, ANKRD33, CEACAM6, CARD9, ALOX5, GBP4, ADA, BATF2, CXCL9, APOL3, CD14, GBP1, CCL3, ETV7, C1QB, CAMP, BATF3, EEPD1, FCER2, DEFA1B, GCH1, CYFIP1, GBP2, CTSG, CCL3L1, EPB41L3, CCL8, CD69, ELANE, CCL4L2, ERAP2, DNER, DEFA4, CCL1, FUCA1, ATP1B1, CASP4, ATG7, EPSTI1, BASP1, APOBEC3G, FCN1, CSF3R, CTLA4, CD1B, FOS, C3AR1, FABP4, ANKRD22, ANPEP, AIF1, EOMES, CPVL, DPYSL3, GBP5, ASGR1, ADORA3, GPR183, ENG, ALDH2, FSCN1, CSF1R, DDX60, NCEH1, CD74, CD40, FBXO6, CXCL10, ADAP2, FGL2, CD302, ANG, CHST7, FCGRT, FCGR1A, CYB561A3, CD274
Column: DataSheet1.docx-6-Gene_Name

Genes (109): HLA-DOA, IL32, GPX1, LTB, HCAR2, KCTD12, HEXB, HPSE, KLRD1, LCN2, IFIT2, LAMP3, MERTK, IFI35, GZMK, LMNB1, MACROH2A1, H1-0, GPR162, LTA, HAPLN3, H1-2, MCOLN2, HLA-DQB1, ITGAV, IFIT3, GZMA, MNDA, COLGALT1, GCH1, ICOS, HSD11B1, LGMN, LAG3, MPO, SHTN1, IL27, HLA-DMA, IFI44L, LRP1, IFITM1, ACOD1, IL15RA, HLA-DPB1, HOPX, CD163L1, MARCKSL1, ISG20, MFSD1, IL2RB, MS4A14, KLRB1, IFITM3, LRRC25, MGST3, HDC, MATK, MARCKS, GRN, IL3, HLA-DPA1, MAFB, HLA-DQA1, GLIPR1, HCK, IMPA2, ITGB5, HS3ST1, MPP1, HLA-DRB3, IRF1, RNF213, IMPDH1, IRF7, IDO1, MS4A4A, GJB2, HNMT, IL15, HTRA1, IFNG, GNLY, IFI44, IL18RAP, IL2RA, MAP1LC3A, NEURL3, LGALS1, GPNMB, MS4A3, IDO2, TMT1B, LXN, GNG11, HCAR3, GZMB, IFNGR2, KIR2DL3, GZMH, IER5L, IFI27, LAP3, IRS2, HLA-DRA, MS4A6A, ISG15, LILRA3, LTA4H, HLA-DRB4
Column: DataSheet1.docx-6-Gene_Name_1

Genes (129): MUC1, TAP2, PTGFRN, S100A8, TBXAS1, PARP9, RNASE1, VWF, RASSF2, TMEM51, RRAS, SLC36A1, PSMB8, PTGR1, PCOLCE2, OLFM4, WARS1, P2RX7, S100P, THBS1, TMEM170B, RNASE6, HELZ2, OAS3, PTGS1, PRF1, TAP1, SMPDL3A, PARP14, TMEM119, RSAD2, SAMD9L, STAB1, PID1, PSMB9, TRAFD1, SUCNR1, PI3, SOCS1, NUP214, VNN1, TLR5, PECAM1, NISCH, PARP12, XAF1, PLIN2, SLC27A1, VCAN, RGS1, ZNF467, SLC16A10, MS4A7, PLAAT4, UBE2L6, UBD, NT5DC2, PGLYRP1, RNASE2, SIGLEC14, SLPI, TNF, TNFRSF4, VAMP5, RIPK2, TRIM22, MT1F, S100A12, VMO1, TPST1, SLAMF1, NLRP12, RAB32, TIMP2, RNF130, MT1G, OLIG1, RNASE3, RTN3, SLCO2B1, TGFBI, TGM2, SERPING1, PDGFC, TNFSF13B, ORM1, SGK1, PSME2, VSIG4, S100A4, TCL1A, OAS2, TMEM158, MT1H, MXD1, NPL, OLFML2B, OLR1, SEPTIN5, MS4A6A, PDLIM7, MX1, STAT4, TKT, STAT1, NKG7, PYHIN1, TXN, TNFSF10, NCR3, PMAIP1, PADI4, ZMIZ1, TIMP1, VNN2, RIN2, SIGLEC10, RETN, TFPI2, TMEM140, S100A9, PPARG, OLIG2, PNKD, RTP4, PYGL, SOCS2, RCN1, NFXL1
Column: DataSheet1.docx-6-Gene_Name_2

Genes (111): CXCL2, CXCL9, CD69, DPYSL3, CTSW, GBP4, CSF2RA, GAGE12C, GBP1, FCN1, ENG, ALOX5AP, CSF3R, FCGR2A, DBNDD2, ALOX5, ADGRE2, FCGRT, FPR2, CLEC5A, DEFA4, FPR1, APOBEC3G, ANKRD22, BCL6, CYP27A1, CD74, CCL8, ACTN1, FCER1G, EMILIN2, CCND2, FCRLB, CEBPB, CDA, CARD9, CAMP, CTSG, CCL20, AIF1, AP1S2, EPB41L3, CD93, DEFA1, ARAP3, AQP9, CYB5R2, GAPT, CLEC4A, CLEC1B, GAGE2B, GAGE12H, CYFIP1, BPI, ABCA1, BRI3, ALDH3B1, EPSTI1, CXCL16, CDC45, DNER, NIBAN2, GINS2, CA12, FBP1, ADGRE3, CD14, ADM, ANPEP, CXCL5, SOWAHC, ADORA3, CEACAM8, DEFA1B, CD2, APOL3, ACOT7, FTH1, GBP5, CYTL1, ALAS2, CEACAM6, CALHM6, CTLA4, AVPI1, CCL3L1, GCA, DEFA3, CD300C, DUSP1, GCH1, ALDOA, BCAT1, FLVCR2, BATF3, CSF1R, GBP2, ELANE, ARMC10, C5AR1, DLL1, FOS, CXCL10, EOMES, CD163, DAB2, ADA, CCL1, BASP1, CDCA7, GSDME
Column: DataSheet1.docx-7-Gene_Name

Genes (108): H2BC21, IFIT3, HLA-DRA, GLIPR1, MMP1, SHTN1, IFI44, IFIT2, IRS2, H2AC18, MS4A3, LRRC25, MMP10, IL6, GZMA, GSN, IFI35, ATOSB, ITGAX, MS4A14, MAP1LC3A, HLA-DMB, IFI44L, MAFB, ACOD1, IL17F, NDFIP2, H2AC6, HLA-DPA1, HLA-DMA, IER3, MERTK, H1-2, MARCKS, MT1F, HPSE, IL19, IFNG, HTRA1, KLRD1, MT1H, GPR162, LAP3, GZMB, LY6E, MGST1, MEGF9, LYN, IL2RB, LCN2, ISG20, HLA-DQA1, LPL, ITGB5, IL1RN, HK3, HCK, IL24, HAPLN3, LILRA2, HOPX, H2AC19, GZMH, HAS1, LAG3, HLA-DPB1, IRF1, MCM10, MNDA, IL36G, HSPE1, H4C8, GNLY, ICOS, IL18RAP, GNG11, HLA-DRB4, LTA, MACROH2A1, IL2RA, IL1A, NAMPT, GPNMB, TMT1B, HLA-DRB3, ISG15, NRP1, GPR84, SPACA6, MT1G, MS4A7, H2BC12, MXD1, HBEGF, HNMT, IFNGR2, IDO1, H1-0, MX1, IL32, KYNU, NLRP12, GRN, LTA4H, NCF2, H2BC5, MMP7, IFITM1
Column: DataSheet1.docx-7-Gene_Name_1

Genes (124): SOCS1, OLIG2, PLXDC2, ZBED2, RNASE1, PARP9, VNN2, SDC2, UBE2L6, RNF144B, ZNF467, SLC16A10, OLIG1, PTGR1, ZSWIM4, PLPP3, PAPLN, PPARG, SLCO2B1, PHLDA1, STAT1, UHRF1, ORM1, TRIM22, TNFRSF4, ZMIZ1, SLC7A5, PLIN2, RHOQ, PLAAT4, QSOX1, SLC7A7, S100A8, TRIB1, SIGLEC10, SEPTIN5, VAMP5, SGK1, SPINK1, PMP22, PSMB9, ST3GAL6, PID1, RNASE3, SLPI, VNN1, SPI1, SLC16A6, PSMB8, THBS1, RSAD2, PSAT1, SIGLEC14, SLC43A2, PYGL, TPST1, PSME2, TYROBP, RNF130, SNCA, TCN1, OLFM4, TACSTD2, SIRPA, RRAS, WARS1, OAS2, RXRA, S100A9, SLC11A1, STAB1, RAB31, TAP1, SORT1, PPBP, TNFAIP6, TREM1, RGS1, RAB32, SERPINA1, SLC16A3, S100A4, THBD, SMPDL3A, CPQ, OLFML2B, TNFSF10, PNKD, XAF1, VCAN, S100A12, RETN, RPL14, TFPI2, QPCT, TBXAS1, PMAIP1, RNASE2, TNFRSF1B, PPP1R16B, TIMP1, PLAUR, SERPING1, TIMP2, RHOU, TMEM158, TMEM140, OLR1, OSCAR, PTGS2, TGM3, PDLIM7, S100P, PADI4, RIN2, UBD, SAMD9L, PGLYRP1, TCEAL9, PI3, NUDT1, RAI14, TCL1A, PRF1
Column: DataSheet1.docx-7-Gene_Name_2

Paper: PMC11464340
